Paper: PMC4897146
Source: Rummagene, which extracts columns of genes from supplementary tables. Genes are given as human symbols even where the study used another organism, and not in the table's order.

Column: ISRN2014-701493.nxml--Target
Caption: aim of this review article is to describe only the most important of them. **Table 2**  New monoclonal antibodies under investigation in clinical trialsCD74HLA-DR betaCD22CD20CD23CD80VEGFCD40CD33
Genes (7): CD33, CD80, CD40, CD22, CD74, VEGFA, FCER2
